Source: Rummagene, which extracts columns of genes from supplementary tables. Genes are given as human symbols even where the study used another organism, and not in the table's order.

Genes (6): APC, ATM, MRC1, NF1, PMS2, STK11
Column: HUMU-38-889-s004.xlsx-samples-Indication
Caption: Table S4  Click here for additional data file

Genes (11): APC, ATM, BRCA1, BRCA2, CHEK2, EPCAM, MLH1, MSH2, NF1, PMS2, STK11
Column: HUMU-38-889-s004.xlsx-samples-Truth
Caption: Table S4  Click here for additional data file

Genes (9): APC, ATM, BRCA1, BRCA2, CHEK2, EPCAM, MLH1, MSH2, NF1
Column: HUMU-38-889-s004.xlsx-samples-panelcn_MOPS_original; HUMU-38-889-s004.xlsx-samples-panelcn_MOPS_10_controls; HUMU-38-889-s004.xlsx-samples-panelcn_MOPS_all_controls
Caption: Table S4  Click here for additional data file

Genes (9): APC, ATM, CFTR, JAG1, MRC1, NF1, PAH, PMS2, STK11
Column: HUMU-38-889-s002.xlsx-samples-Indication
Caption: Table S1  Click here for additional data file

Genes (15): APC, ATM, BMPR2, BRCA1, BRCA2, CFTR, CHEK2, CYP21A2, EPCAM, MLH1, MSH2, NF1, PAH, PMS2, STK11
Column: HUMU-38-889-s002.xlsx-samples-Truth
Caption: Table S1  Click here for additional data file

Genes (12): APC, ATM, BMPR2, BRCA1, BRCA2, CFTR, CHEK2, EPCAM, MLH1, MSH2, NF1, PAH
Column: HUMU-38-889-s002.xlsx-samples-panelcn_MOPS; HUMU-38-889-s002.xlsx-samples-CoNVaDING
Caption: Table S1  Click here for additional data file

Genes (14): APC, ATM, BMPR2, BRCA1, BRCA2, CFTR, CHEK2, CYP21A2, EPCAM, MLH1, MSH2, NF1, PAH, PMS2
Column: HUMU-38-889-s002.xlsx-samples-ExomeDepth
Caption: Table S1  Click here for additional data file

Genes (14): APC, ATM, BMPR2, BRCA1, BRCA2, CFTR, CHEK2, EPCAM, MLH1, MSH2, NF1, PAH, PMS2, STK11
Column: HUMU-38-889-s002.xlsx-samples-VisCap
Caption: Table S1  Click here for additional data file

Genes (18): APC, ATM, BMPR2, BRCA1, BRCA2, CFTR, CHEK2, CYP21A2, EPCAM, GJB1, MLH1, MSH2, MUTYH, NF1, PAH, PMS2, SMARCB1, STK11
Column: HUMU-38-889-s002.xlsx-samples-NextGENe
Caption: Table S1  Click here for additional data file

Genes (12): APC, ATM, BMPR2, BRCA1, BRCA2, CFTR, CHEK2, CYP21A2, EPCAM, MLH1, MSH2, NF1
Column: HUMU-38-889-s002.xlsx-samples-SeqNext
Caption: Table S1  Click here for additional data file

Paper: PMC5518446
